Paper: PMC10911733
Gene lists read by software from the paper's tables and supplementary files (Rummagene). Names were converted to human gene symbols, whatever the organism studied; row order is not kept.

Column: APJCP-25-233.nxml-Table_2-Genes
Genes (19): ATP2A1, CDK2, CKM, CXCL11, EEF1A2, FABP5, FJX1, INHBA, KRT14, KRT17, MB, MYH7, MYL11, MYL2, MYL3, OLR1, SH2D5, TNNC1, TNNC2
